Paper: PMC3412143
Gene lists read by software from the paper's tables and supplementary files (Rummagene). Names were converted to human gene symbols, whatever the organism studied; row order is not kept.

Column: NIHMS364004-supplement-5.xls-TalbeS2_SIRT7-1_target_gene_v3-Gene_symbol
Genes (241): ADPRHL1 ADSS2 ALKBH3 AP2S1 AQR ARHGAP1 ATP6V1G2 AURKAIP1 BLZF1 BRF2 C18orf21 C5orf34 C6orf89 C8orf76 CCAR2 CCDC28A CCNT1 CD2BP2 CDC45 CDK5RAP1 CDKL3 CEP170 CHCHD5 COG3 COG8 COMMD2 COPE COPS2 COQ4 CRTC2 CSTF2T CWC22 CYBC1 DCDC1 DDX21 DDX49 DHX8 DMAP1 DNAJC14 DNAJC2 DNAJC24 DNALI1 DPM1 DPM3 ECD EFCAB7 EIF2A EMG1 ENOX2 ERH EXOC4 EXOSC4 FAF1 FAM149B1 FAM32A FASTKD1 FBXL19 FBXW2 FEM1A FOXA3 GALK2 GFM2 GIN1 GNL1 GPR108 GTF2H4 H1-4 H2AC4 H2BC5 H3C2 HIKESHI HIRA HOXD8 HSD11B1L HYCC2 IFT20 ING4 INO80B IPO4 ISY1 ITGB3BP JMJD4 JRK KBTBD4 KCTD5 KHDC4 KLHL20 KRR1 LARP4 LARS1 LRRC47 LSM5 LTN1 LYSMD1 M6PR MAN2B1 MAPK1 MARF1 MBTPS2 MED8 MICOS13 MINDY3 MKRN3 MOCS3 MRPL16 MRPL20 MRPL24 MRPL40 MRPS31 MRPS33 MTIF2 MTMR9 MTRF1 NDC1 NDE1 NDUFB3 NDUFB7 NDUFS3 NEMP1 NFKBIL1 NIF3L1 NIP7 NME1 NME1-NME2 NME7 NOSIP NR1H2 NSA2 NUDT13 NUF2 NUP107 PAFAH2 PDCD2 PEX12 PHB2 POC5 POLR1C POLR2C PPIG PPIL1 PPIL2 PPIL3 PRCC PRP4K PRR3 PRRG2 PSMB4 PSMC2 PSMC4 RARS1 RHOBTB3 RPF1 RPL29 RPL38 RPL41 RPL6 RPS18 RPS20 RPS26 RPS7 SCNM1 SDCCAG8 SERP1 SET SF3A3 SIGLEC8 SLC25A44 SLC33A1 SLC39A9 SLX9 SMG7 SMG8 SMUG1 SNAP47 SNIP1 SNRNP200 SNRPB SNRPE SNX9 SSR2 STOML2 SUPT4H1 SYMPK SZT2 THAP2 TIMM29 TMCO1 TMEM101 TMEM107 TMEM208 TMEM230 TMEM33 TNFAIP1 TNPO3 TOP3B TPM4 TRIP10 TRIP4 TRMT10C TRUB2 TSSC4 TTC14 TUFT1 TUT1 UBR2 UFD1 UNK USP30 USP48 UTP23 UTP3 VCPIP1 VPS25 VPS52 WDR24 WDR74 WDR83 WDR83OS YIPF2 YIPF3 YKT6 ZC3H10 ZCCHC8 ZFC3H1 ZMPSTE24 ZNF165 ZNF221 ZNF226 ZNF235 ZNF3 ZNF343 ZNF384 ZNF394 ZNF408 ZNF646 ZNF668 ZNF670 ZNF684 ZSCAN25 ZSCAN26 ZYG11A

Column: NIHMS364004-supplement-4.xls-TableS1_SIRT7_peaks_annotated_v-nearest_gene_s
Genes (148): ADPRHL1 ADSS2 ALKBH3 AP2S1 AQR AURKAIP1 BRF2 C18orf21 C5orf34 C6orf89 C8orf76 CCAR2 CCDC28A CCNT1 CD2BP2 CDK5RAP1 CDKL3 CHCHD5 COG3 COMMD2 CRTC2 CSTF2T CWC22 CYBC1 DDX21 DHX8 DMAP1 DNAJC14 DPM3 ENOX2 EXOC4 EXOSC4 FAF1 FAM32A FASTKD1 FEM1A GIN1 GTF2H4 HIKESHI HOXD8 ING4 INO80B IPO4 ISY1 JRK KCTD5 KHDC4 KLHL20 KRR1 LARP4 LARS1 LRRC47 LSM5 LTN1 M6PR MAPK1 MBTPS2 MINDY3 MKRN3 MRPL16 MRPL20 MRPL24 MRPS31 MRPS33 MTIF2 MTMR9 MTRF1 NDC1 NDUFB7 NEMP1 NR1H2 NUDT13 NUF2 NUP107 PAFAH2 PDCD2 PEX12 POC5 POLR2C PPIG PPIL1 PPIL2 PRCC PRP4K PSMB4 PSMC4 RARS1 RHOBTB3 RPF1 RPL29 RPL38 RPL6 RPS26 RPS7 SET SF3A3 SIGLEC8 SLC25A44 SLC33A1 SMG7 SMG8 SMUG1 SNRNP200 SNRPB SNRPE SNX9 SSR2 STOML2 SUPT4H1 TMCO1 TMEM101 TMEM107 TMEM230 TMEM33 TOP3B TPM4 TRIP4 TRMT10C TSSC4 TTC14 TUFT1 TUT1 UBR2 UNK USP30 USP48 UTP23 UTP3 VCPIP1 VPS25 WDR24 WDR74 YKT6 ZCCHC8 ZMPSTE24 ZNF165 ZNF221 ZNF226 ZNF235 ZNF3 ZNF343 ZNF384 ZNF394 ZNF670 ZNF684 ZSCAN25 ZSCAN26 ZYG11A
